Paper: PMC8847298
Source: Rummagene, which extracts columns of genes from supplementary tables. Genes are given as human symbols even where the study used another organism, and not in the table's order.

Column: 418_2021_2052_MOESM7_ESM.xlsx-cell_adhesion-cell_adhesion_KEGG
Caption: Supplementary file 7 (XLSX 25 kb)
Genes (100): COL28A1, ICAM1, HAPLN3, DPT, SCN1B, CASS4, THEMIS2, PCDHB16, MCAM, ITGB8, SPON1, ROBO1, ITGA11, HAPLN1, EGFL7, ACKR3, PLXNC1, SVEP1, COL5A1, NEDD9, CNTNAP2, CD36, COL6A6, ATP1B1, RND3, TGFBI, PCDHGA8, PODXL, CDH8, VWF, HES1, CCN1, SEMA5A, CNTN1, EFNB2, BCAM, PCDHGA10, EPHA3, TROAP, CGREF1, CDON, SEMA4D, LPXN, HCK, PCDHGA11, PCDHGA3, FN1, LAMA4, APBA1, CCN2, MTSS1, PCDHGB5, OMD, L1CAM, TNXB, SPP1, AJAP1, ITGB3, CNTNAP1, FOLR3, CDHR1, CD9, CCN4, COL12A1, CCL11, CD4, TNC, NINJ1, COL6A3, ACAN, CDH11, DPP4, PCDHGA12, OPCML, CCL2, PCDHGA2, NRP2, THBS1, PTPRU, CLDN23, ITGB2, PCDHB11, VCAM1, PARD3B, TNFAIP6, EGFL6, ITGA2, ADGRB1, COL8A1, ITGBL1, SPON2, PCDHB15, GPNMB, ALCAM, CYP1B1, CLCA2, IL32, PCDH10, LOXL2, CLDN1

Column: 418_2021_2052_MOESM7_ESM.xlsx-cell_adhesion-Unnamed_11
Caption: Supplementary file 7 (XLSX 25 kb)
Genes (35): MTSS1, VCAM1, CD9, SEMA5A, CCL2, ADGRB1, NEDD9, GPNMB, IL32, CGREF1, CLDN1, CCN1, FOLR3, CLCA2, CCN2, COL12A1, SPP1, CNTN1, CDH8, TNFAIP6, SVEP1, DPT, PODXL, COL5A1, ACKR3, COL6A6, TNC, SPON1, CD36, CDH11, VWF, CCL11, ITGA2, SPON2, TROAP

Column: 418_2021_2052_MOESM7_ESM.xlsx-cell_migration-positive_regulation_of_cell_migration_KEGG
Caption: Supplementary file 7 (XLSX 25 kb)
Genes (56): CD274, CCN1, SACK1H, PODXL, PIK3R3, SOD2, TWIST2, NTRK3, SEMA3F, SEMA3C, BMP2, PDGFD, CXCL16, CEMIP, ROR2, ITGA6, NEDD9, PDPN, GTSE1, CCL7, SEMA3B, SPHK1, COL1A1, RRAS2, CASS4, SDCBP, CSF1, THBS1, CCL5, ADRA2A, WNT11, PECAM1, TNFAIP6, KDR, FOXF1, SYNE2, CLDN1, NTF3, IL1B, SEMA3D, GPNMB, FGF1, MMP14, SEMA5A, SEMA6D, CCL11, IGF1, F3, SEMA4D, VSIR, MCAM, EDN1, PLAU, HAS2, FLT1, PIK3CD

Column: 418_2021_2052_MOESM7_ESM.xlsx-cell_migration-Unnamed_11
Caption: Supplementary file 7 (XLSX 25 kb)
Genes (19): PODXL, MMP14, PDPN, NEDD9, CCL5, GPNMB, GTSE1, CCN1, F3, SEMA5A, ADRA2A, CLDN1, TNFAIP6, SOD2, SEMA3C, VSIR, BMP2, CCL11, PIK3R3

Column: 418_2021_2052_MOESM7_ESM.xlsx-focal_adhesion-FOCAL_ADHESION_KEGG
Caption: Supplementary file 7 (XLSX 25 kb)
Genes (40): ITGA8, LAMA3, PIK3R3, COL1A2, LAMB4, LAMA5, ITGA2, ITGA7, VAV3, COMP, ITGB8, THBS1, LAMB3, TNC, SHC2, MYL9, FN1, MET, BIRC3, SHC3, VWF, CCND2, THBS4, FLT1, COL6A3, PIK3CD, VEGFB, IGF1, KDR, PGF, ITGA10, SPP1, CCND1, PDGFD, ITGA3, ITGA11, COL6A6, ITGA6, LAMA4, TNXB

Column: 418_2021_2052_MOESM7_ESM.xlsx-focal_adhesion-Unnamed_11
Caption: Supplementary file 7 (XLSX 25 kb)
Genes (14): SPP1, SHC3, ITGA10, COL6A6, COMP, COL1A2, ITGA7, PIK3R3, BIRC3, VWF, CCND2, ITGA8, ITGA2, TNC
